Paper: PMC7950113 (part 5 of 9)
Source: Rummagene, which extracts columns of genes from supplementary tables. Genes are given as human symbols even where the study used another organism, and not in the table's order.

Column: mmc4.xlsx-10-L2284P_Comparisons-Unnamed_1
Caption: Supplemental Table S3
Genes (1412): AACS, AARS1, AARS2, ABCB1, ABCD3, ABCE1, ABCF1, ABCF3, ABHD10, ACAA2, ACACA, ACAD9, ACADM, ACADVL, ACAT1, ACAT2, ACBD3, ACIN1, ACLY, ACO2, ACOT7, ACP1, ACSL3, ACTA2, ACTB, ACTN1, ACTN4, ACTR1A, ACTR2, ACTR3, ADAMTS1, ADRM1, ADSL, ADSS2, AFG3L2, AGPAT1, AGPS, AHCY, AHCYL1, AHSA1, AHSG, AIFM1, AIMP1, AIMP2, AK1, AK6, AKAP12, AKT2, AKT3, ALB, ALDH16A1, ALDH18A1, ALDH1A2, ALDH1B1, ALDH7A1, ALDH9A1, ALDOA, ALOX12B, ALYREF, ANAPC7, ANKFY1, ANKHD1, ANKLE2, ANKRD17, ANKRD28, ANKRD52, ANP32A, ANP32B, ANXA1, ANXA11, ANXA2, ANXA3, ANXA4, ANXA5, ANXA6, ANXA7, AP1B1, AP1M1, AP3B1, AP3B2, APEX1, APRT, ARCN1, ARF3, ARF5, ARG1, ARGLU1, ARHGEF2, ARIH1, ARIH2, ARL2, ARL3, ARMC6, ARPC1A, ARPC3, ARPC4, ASAH1, ASCC3, ASNS, ASPH, ATAD3A, ATAD3B, ATIC, ATP13A1, ATP1A1, ATP1B3, ATP2A2, ATP2B1, ATP5F1A, ATP5F1B, ATP5F1C, ATP5F1D, ATP5F1E, ATP5IF1, ATP6V1A, ATP6V1B2, ATP6V1E1, ATXN10, ATXN2L, AUP1, AZGP1, BAG2, BAG3, BCAP31, BCAT1, BCR, BCS1L, BLM, BLVRA, BMP1, BOLA2, BPNT1, BRAT1, BRI3BP, BSG, BTF3, BUB3, BYSL, BZW1, C1QBP, CA2, CACYBP, CAD, CALD1, CALM1, CALML3, CALML5, CALR, CALU, CAMK1D, CAMSAP3, CAND1, CANX, CAP1, CAP2, CAPN1, CAPN2, CAPRIN1, CAPZA1, CAPZA2, CAPZB, CARM1, CASP14, CASP3, CAST, CAT, CBR1, CBS, CBX3, CC2D1A, CCAR2, CCDC124, CCDC47, CCDC6, CCT2, CCT3, CCT4, CCT5, CCT6A, CCT7, CCT8, CDC123, CDC34, CDC37, CDC42BPB, CDK1, CDK2, CDK4, CDK5RAP3, CDK6, CDKN2A, CFL1, CFL2, CHCHD3, CHD4, CHID1, CIAO1, CIAPIN1, CKAP4, CKAP5, CKB, CKMT1A, CLASP2, CLCC1, CLIC1, CLNS1A, CLPX, CLTA, CLTC, CLU, CLUH, CMBL, CMPK1, CNBP, CNDP2, CNOT1, CNP, CNPY2, COCH, COLGALT1, COPA, COPB1, COPB2, COPE, COPG1, COPG2, COPRS, COPS2, COPS3, COPS4, COPS5, COPS6, COPS7A, COPS7B, COPS8, CORO1C, COX4I1, COX5A, COXFA4, CPNE1, CPNE3, CPOX, CPSF2, CPSF6, CPVL, CRELD2, CRLF3, CROCC, CRTAP, CS, CSDE1, CSE1L, CSNK2A2, CSTA, CTBP2, CTPS1, CTSD, CTSZ, CTTN, CUL1, CUL2, CUL3, CUL4B, CUL5, CYB5R3, CYFIP1, DARS1, DARS2, DBN1, DBNL, DCAF7, DCD, DCTN1, DCTN2, DCTPP1, DCUN1D5, DCXR, DDB1, DDOST, DDT, DDX1, DDX17, DDX19B, DDX20, DDX21, DDX23, DDX39A, DDX39B, DDX3X, DDX42, DDX46, DDX5, DDX6, DEK, DENR, DERA, DHCR24, DHCR7, DHFR, DHX15, DHX30, DHX9, DIAPH1, DICER1, DIS3, DLD, DLGAP5, DLST, DNAJA1, DNAJA2, DNAJB1, DNAJB11, DNAJB12, DNAJC10, DNAJC2, DNAJC3, DNAJC7, DNAJC9, DNM1L, DNM2, DNMT1, DOCK11, DOCK4, DOCK7, DPM1, DPP9, DPY19L1, DPYSL2, DRG1, DSC1, DSC2, DSG1, DSG2, DSP, DTYMK, DUT, DYNC1H1, DYNC1I2, EBNA1BP2, ECD, ECH1, ECHS1, ECM1, ECPAS, EDC4, EDEM3, EEA1, EEF1A1, EEF1B2, EEF1D, EEF1E1, EEF1G, EEF2, EEF2K, EFTUD2, EIF2AK2, EIF2B2, EIF2B5, EIF2S1, EIF2S2, EIF2S3, EIF3A, EIF3B, EIF3C, EIF3CL, EIF3D, EIF3E, EIF3F, EIF3G, EIF3H, EIF3I, EIF3K, EIF3L, EIF3M, EIF4A1, EIF4A3, EIF4B, EIF4G1, EIF4G2, EIF4G3, EIF4H, EIF5, EIF5A, EIF6, ELAC2, ELAVL1, ELMO2, ELP1, EMC1, EMC2, EMC3, EMC4, EMD, EML4, ENAH, ENO1, EPB41L3, EPHX1, EPPK1, EPRS1, ERLIN2, ERO1A, ERO1B, ERP29, ERP44, ESYT1, ETF1, ETFB, EXOC1, EXOC3, EXOC4, EXOC8, EZR, FABP5, FAF1, FAF2, FAM120B, FANCI, FARSA, FARSB, FASN, FBXO22, FDFT1, FDXR, FEN1, FERMT2, FH, FKBP10, FKBP3, FKBP4, FKBP8, FKBP9, FLG2, FLII, FLNA, FLNB, FLOT1, FLOT2, FOXRED2, FSCN1, FUBP1, FUCA2, FUS, FXR2, G3BP1, G6PD, GALK1, GANAB, GAPDH, GAPVD1, GART, GBF1, GCN1, GDI2, GEMIN4, GEMIN5, GFPT1, GGCT, GGH, GIGYF2, GK, GLA, GLMN, GLRX3, GLUD1, GMDS, GMPS, GNA11, GNAI1, GNAI2, GNAI3, GNAS, GNL1, GOLGA2, GOPC, GOT2, GPD2, GPHN, GPI, GPKOW, GPS1, GRPEL1, GSN, GSPT1, GSTM3, GSTO1, GSTP1, GTF2I, GTF3C4, GTPBP1, GUSB, H1-3, H2AX, H2AZ1, H2BC12, H2BC26, H3C1, H4C1, HACD3, HADH, HADHA, HADHB, HARS1, HAT1, HAUS1, HAUS5, HAUS6, HBS1L, HDAC1, HDAC2, HDGF, HDGFL2, HDLBP, HECTD1, HEXA, HEXB, HEXIM1, HGH1, HK1, HK2, HLA-A, HLA-C, HNRNPA1, HNRNPA2B1, HNRNPA3, HNRNPAB, HNRNPC, HNRNPD, HNRNPDL, HNRNPF, HNRNPH1, HNRNPK, HNRNPM, HNRNPR, HNRNPU, HPRT1, HRNR, HSD17B10, HSD17B12, HSD17B4, HSDL1, HSDL2, HSP90AA1, HSP90AB1, HSP90B1, HSPA14, HSPA1A, HSPA2, HSPA4, HSPA4L, HSPA5, HSPA8, HSPA9, HSPB1, HSPBP1, HSPD1, HSPE1, HSPH1, HTATSF1, HUWE1, HYOU1, IARS1, IARS2, IDE, IDH1, IDH2, IDH3A, IDH3B, IFIT5, IGF2BP1, IGF2BP3, ILF3, ILKAP, IMMT, IMPDH1, IMPDH2, INF2, IPO4, IPO5, IPO7, IPO8, IPO9, IQGAP1, IRS4, ISYNA1, ITPR3, IVD, JAK1, JMJD6, JUP, KARS1, KATNA1, KDELR1, KHSRP, KIF11, KIF2A, KIF2C, KIF4A, KIF5B, KIFBP, KLC1, KLC2, KLC4, KNTC1, KPNA2, KPNB1, KPRP, KRT1, KRT10, KRT13, KRT14, KRT16, KRT17, KRT18, KRT23, KRT31, KRT33B, KRT35, KRT36, KRT5, KRT6A, KRT6B, KRT6C, KRT73, KRT77, KRT78, KRT80, KRT83, KRT84, KRT9, KTN1, LAMB1, LAMB3, LAMC1, LANCL1, LAP3, LARP4B, LARP7, LARS1, LBR, LCP1, LDHA, LDHB, LETM1, LGALS3BP, LGALS7, LIG1, LIG3, LIMA1, LLGL1, LMAN1, LMNA, LMNB1, LMNB2, LNPEP, LONP1, LPCAT1, LRBA, LRPPRC, LRRC40, LRRC47, LRRFIP1, LSG1, LSM14A, LTA4H, LUC7L, LUC7L2, LUC7L3, LYZ, MACF1, MAD2L1, MAGED2, MAGT1, MAOA, MAP1B, MAP2K1, MAP4, MAP7, MAPK3, MAT2A, MATR3, MCCC2, MCM2, MCM3, MCM4, MCM5, MCM6, MCM7, MCMBP, MCTS1, MDH1, MDH2, MDN1, ME2, MED23, MESD, MFN2, MIA3, MLEC, MMS19, MOB2, MOGS, MRE11, MRI1, MRPL18, MRPL43, MRPL44, MRPS26, MRPS6, MSH2, MSH3, MSH6, MSN, MTA1, MTA2, MTAP, MTDH, MTHFD1, MTHFD1L, MTHFD2, MTOR, MYH10, MYH14, MYH9, MYL12B, MYL6, MYO1B, MYO1C, MYO1D, MYO5A, MYO5B, MYO6, NAA10, NAA15, NAA16, NACA, NAMPT, NAP1L1, NARS1, NASP, NCAPD2, NCAPG, NCAPH, NCDN, NCKAP1, NCLN, NDUFA10, NDUFA9, NDUFB10, NDUFS1, NDUFS2, NDUFS3, NEK9, NELFE, NEMP1, NEU1, NHLRC2, NIBAN1, NID1, NIF3L1, NME1, NNT, NOMO2, NONO, NOP56, NPEPPS, NPM1, NSF, NSFL1C, NSUN2, NSUN4, NT5C2, NUCLEOLIN, NUDC, NUDT5, NUP133, NUP155, NUP210, NUP93, NXF1, OAT, ODR4, OGA, OGFR, OLA1, ORC2, OS9, OSBPL11, OSBPL1A, OSGEP, OTUB1, OTULIN, OXCT1, P3H1, P3H3, P3H4, P4HA1, P4HA2, P4HB, PA2G4, PABPC1, PABPC4, PAFAH1B1, PAICS, PAIP1, PANK4, PARK7, PARP1, PCBP1, PCBP2, PCK2, PCMT1, PCNA, PDCD2L, PDCD4, PDCD5, PDCD6IP, PDCL, PDHA1, PDHB, PDHX, PDIA3, PDIA4, PDIA6, PDK3, PDXDC1, PEG10, PEPD, PFAS, PFDN1, PFDN2, PFKFB2, PFKFB3, PFKL, PFKM, PFKP, PFN1, PFN2, PGAM5, PGD, PGK1, PGM3, PGRMC1, PHB1, PHB2, PHF5A, PHF6, PHGDH, PI4KA, PIP4K2C, PIP5K1C, PITHD1, PITRM1, PKM, PKN2, PKP1, PLAA, PLBD2, PLD3, PLEKHA1, PLOD1, PLOD2, PLOD3, PLS3, PM20D2, PMPCA, PMPCB, PNO1, PNP, POF1B, POGLUT2, POLA1, POLD1, POLR2B, POLR2H, POLRMT, POR, POTEJ, PPA1, PPAT, PPIA, PPIB, PPIL4, PPM1B, PPM1G, PPP1CA, PPP1CC, PPP1R7, PPP2CB, PPP2R1A, PPP2R2A, PPP3CA, PPP4C, PPP4R1, PPP5C, PPP6R3, PRDX1, PRDX2, PRDX3, PRDX4, PRDX6, PRKAA1, PRKACA, PRKACB, PRKAR1A, PRKCD, PRKCSH, PRKDC, PRKRA, PRMT1, PRMT5, PRPF31, PRPF40A, PRPF6, PRPF8, PRPS1, PRPS2, PRPSAP1, PRPSAP2, PRRC2C, PSAT1, PSMA1, PSMA2, PSMA3, PSMA4, PSMA5, PSMA6, PSMA7, PSMB1, PSMB2, PSMB3, PSMB4, PSMB5, PSMB6, PSMB7, PSMC1, PSMC2, PSMC3, PSMC4, PSMC5, PSMC6, PSMD1, PSMD11, PSMD12, PSMD13, PSMD14, PSMD2, PSMD3, PSMD4, PSMD6, PSMD8, PSME2, PSME3, PSPC1, PTBP1, PTCD1, PTGES2, PTMA, PTPN1, PTPN11, PUF60, PUS1, PYGB, PYGL, QNG1, QPCTL, QSOX2, RAB10, RAB11B, RAB11FIP1, RAB13, RAB14, RAB18, RAB1A, RAB21, RAB33B, RAB35, RAB3GAP1, RAB3GAP2, RAB4A, RAB5A, RAB5B, RAB5C, RAB6A, RAB6B, RAB7A, RAB9A, RABL6, RACK1, RAD23B, RAD50, RAN, RANBP1, RANBP2, RANBP3, RANGAP1, RAP2B, RARS1, RBBP4, RBBP7, RBM10, RBM12, RBM14, RBM17, RBM39, RBM4, RBMX, RCC2, RCN1, RCN2, RDH11, RDH14, RDX, RELCH, RFC2, RFC3, RFC4, RFC5, RHEB, RHOA, RHOC, RHOG, RIOK1, RIOX1, RMDN3, RNF126, RNF213, RNF40, RNGTT, RNH1, RNMT, RNPEP, RO60, ROCK1, ROCK2, RPA1, RPL10, RPL10A, RPL11, RPL12, RPL13, RPL13A, RPL14, RPL15, RPL17, RPL18, RPL18A, RPL19, RPL21, RPL22, RPL23, RPL23A, RPL24, RPL26, RPL27A, RPL28, RPL3, RPL30, RPL31, RPL34, RPL35, RPL35A, RPL36, RPL36A, RPL36AL, RPL4, RPL5, RPL6, RPL7, RPL7A, RPL8, RPL9, RPLP0, RPN1, RPN2, RPP30, RPS11, RPS12, RPS13, RPS14, RPS15A, RPS16, RPS17, RPS18, RPS19, RPS2, RPS20, RPS21, RPS24, RPS25, RPS26, RPS27, RPS27A, RPS28, RPS3, RPS3A, RPS4X, RPS5, RPS6, RPS7, RPS8, RPS9, RPSA, RRAGA, RRAS2, RRBP1, RRM1, RRM2, RRP1, RTCB, RUVBL1, RUVBL2, S100A7, S100A8, S100A9, SAFB, SAFB2, SAMHD1, SAR1A, SAR1B, SARM1, SARS2, SART3, SATB2, SBDS, SBF1, SCAMP3, SCFD1, SCIN, SCRN1, SCYL2, SDF2, SDF2L1, SDF4, SDHA, SDHB, SEC11A, SEC22B, SEC23A, SEC23B, SEC23IP, SEC24C, SEC61A1, SEC63, SEL1L, SERBP1, SERPINB12, SERPINB6, SERPINH1, SET, SF3A2, SF3B1, SF3B2, SF3B3, SF3B6, SFN, SFPQ, SFXN1, SH3GL1, SH3GLB1, SH3GLB2, SHMT2, SHTN1, SIGMAR1, SIRT1, SKIC8, SKP1, SLC1A5, SLC25A1, SLC25A11, SLC25A13, SLC25A3, SLC25A4, SLC25A5, SLC25A6, SLC27A4, SLC30A7, SLC35B2, SLC39A10, SLC39A7, SLC4A1AP, SLFN11, SLK, SMARCA4, SMARCA5, SMARCC1, SMARCC2, SMC1A, SMC2, SMC3, SMC4, SMN1, SND1, SNRNP200, SNRNP40, SNRNP70, SNRPA1, SNRPB, SNRPD1, SNRPD2, SNRPD3, SNRPE, SOD1, SORD, SPIN1, SPTAN1, SPTBN1, SPTLC1, SPTLC2, SRC, SRM, SRP68, SRP72, SRP9, SRPK1, SRPRB, SRRT, SRSF1, SRSF2, SRSF3, SRSF5, SRSF6, SSB, SSR4, SSRP1, SSU72, STAT1, STAT3, STIP1, STK24, STK38, STK38L, STMN1, STOM, STOML2, STRAP, STRN, STT3A, STT3B, STUB1, STXBP2, SUB1, SUCLG2, SULT1A3, SUMF2, SUMO2, SUPT16H, SUPT5H, SURF4, SURF6, SYNCRIP, SYNGR2, TAB1, TACC3, TAGLN2, TALDO1, TARDBP, TARS1, TARS2, TBC1D15, TBCA, TBCB, TBCD, TBL2, TCERG1, TCP1, TECR, TES, TFAM, TFRC, TG, TGM1, TGM3, THBS1, THEM6, THOC6, THOP1, THRAP3, TIMM44, TIMM50, TIPRL, TJP2, TKFC, TKT, TLE3, TLN1, TMED9, TMOD3, TMPO, TMX1, TMX2, TMX3, TNPO1, TOMM40, TOMM70, TOR1A, TOR1B, TPI1, TPM3, TPM4, TRAP1, TRIM21, TRIM25, TRIM28, TRIP11, TRIP13, TRMT1, TRMT112, TRMT1L, TSFM, TSLIG3B, TSN, TSNAX, TSR1, TTC1, TTC27, TTC4, TTK, TTLL12, TUBA1B, TUBA1C, TUBB, TUBB2A, TUBB2B, TUBB4A, TUBB4B, TUBB6, TUBG1, TUBGCP2, TUFM, TWF1, TXLNA, TXLNG, TXN, TXNDC5, TYMS, TYSND1, U2AF1, UBA1, UBA2, UBA3, UBA6, UBE2M, UBE2O, UBE2Q1, UBE2R2, UBE4B, UBR4, UBXN1, UCK2, UFL1, UGDH, UGGT1, UGGT2, UHRF1, UMPS, UNC45A, UPF1, UQCRC1, UQCRC2, UQCRFS1, URGCP, USO1, USP11, USP14, USP15, USP5, USP9X, VARS1, VBP1, VCL, VCP, VDAC1, VDAC2, VDAC3, VIM, VPS16, VPS26A, VPS35, VPS51, VRK1, WARS1, WASF2, WDR1, WDR18, WDR26, WDR77, XPO1, XPO5, XPOT, XRCC5, XRCC6, YARS1, YARS2, YBX1, YES1, YPEL5, YTHDC2, YWHAB, YWHAE, YWHAG, YWHAH, YWHAQ, YWHAZ, YY1, ZC3H15, ZC3HAV1, ZMPSTE24, ZNF598, ZNF622, ZRANB2, ZW10

Column: mmc4.xlsx-11-L2284P_-_Summary-Unnamed_1
Caption: Supplemental Table S3
Genes (1413): AACS, AARS1, AARS2, ABCB1, ABCD3, ABCE1, ABCF1, ABCF3, ABHD10, ACAA2, ACACA, ACAD9, ACADM, ACADVL, ACAT1, ACAT2, ACBD3, ACIN1, ACLY, ACO2, ACOT7, ACP1, ACSL3, ACTA2, ACTB, ACTN1, ACTN4, ACTR1A, ACTR2, ACTR3, ADAMTS1, ADRM1, ADSL, ADSS2, AFG3L2, AGPAT1, AGPS, AHCY, AHCYL1, AHSA1, AHSG, AIFM1, AIMP1, AIMP2, AK1, AK6, AKAP12, AKT2, AKT3, ALB, ALDH16A1, ALDH18A1, ALDH1A2, ALDH1B1, ALDH7A1, ALDH9A1, ALDOA, ALOX12B, ALYREF, ANAPC7, ANKFY1, ANKHD1, ANKLE2, ANKRD17, ANKRD28, ANKRD52, ANP32A, ANP32B, ANXA1, ANXA11, ANXA2, ANXA3, ANXA4, ANXA5, ANXA6, ANXA7, AP1B1, AP1M1, AP3B1, AP3B2, APEX1, APRT, ARCN1, ARF3, ARF5, ARG1, ARGLU1, ARHGEF2, ARIH1, ARIH2, ARL2, ARL3, ARMC6, ARPC1A, ARPC3, ARPC4, ASAH1, ASCC3, ASNS, ASPH, ATAD3A, ATAD3B, ATIC, ATP13A1, ATP1A1, ATP1B3, ATP2A2, ATP2B1, ATP5F1A, ATP5F1B, ATP5F1C, ATP5F1D, ATP5F1E, ATP5IF1, ATP6V1A, ATP6V1B2, ATP6V1E1, ATXN10, ATXN2L, AUP1, AZGP1, BAG2, BAG3, BCAP31, BCAT1, BCR, BCS1L, BLM, BLVRA, BMP1, BOLA2, BPNT1, BRAT1, BRI3BP, BSG, BTF3, BUB3, BYSL, BZW1, C1QBP, CA2, CACYBP, CAD, CALD1, CALM1, CALML3, CALML5, CALR, CALU, CAMK1D, CAMSAP3, CAND1, CANX, CAP1, CAP2, CAPN1, CAPN2, CAPRIN1, CAPZA1, CAPZA2, CAPZB, CARM1, CASP14, CASP3, CAST, CAT, CBR1, CBS, CBX3, CC2D1A, CCAR2, CCDC124, CCDC47, CCDC6, CCT2, CCT3, CCT4, CCT5, CCT6A, CCT7, CCT8, CDC123, CDC34, CDC37, CDC42BPB, CDK1, CDK2, CDK4, CDK5RAP3, CDK6, CDKN2A, CFL1, CFL2, CHCHD3, CHD4, CHID1, CIAO1, CIAPIN1, CKAP4, CKAP5, CKB, CKMT1A, CLASP2, CLCC1, CLIC1, CLNS1A, CLPX, CLTA, CLTC, CLU, CLUH, CMBL, CMPK1, CNBP, CNDP2, CNOT1, CNP, CNPY2, COCH, COLGALT1, COPA, COPB1, COPB2, COPE, COPG1, COPG2, COPRS, COPS2, COPS3, COPS4, COPS5, COPS6, COPS7A, COPS7B, COPS8, CORO1C, COX4I1, COX5A, COXFA4, CPNE1, CPNE3, CPOX, CPSF2, CPSF6, CPVL, CRELD2, CRLF3, CROCC, CRTAP, CS, CSDE1, CSE1L, CSNK2A2, CSTA, CTBP2, CTPS1, CTSD, CTSZ, CTTN, CUL1, CUL2, CUL3, CUL4B, CUL5, CYB5R3, CYFIP1, DARS1, DARS2, DBN1, DBNL, DCAF7, DCD, DCTN1, DCTN2, DCTPP1, DCUN1D5, DCXR, DDB1, DDOST, DDT, DDX1, DDX17, DDX19B, DDX20, DDX21, DDX23, DDX39A, DDX39B, DDX3X, DDX42, DDX46, DDX5, DDX6, DEK, DENR, DERA, DHCR24, DHCR7, DHFR, DHX15, DHX30, DHX9, DIAPH1, DICER1, DIS3, DLD, DLGAP5, DLST, DNAJA1, DNAJA2, DNAJB1, DNAJB11, DNAJB12, DNAJC10, DNAJC2, DNAJC3, DNAJC7, DNAJC9, DNM1L, DNM2, DNMT1, DOCK11, DOCK4, DOCK7, DPM1, DPP9, DPY19L1, DPYSL2, DRG1, DSC1, DSC2, DSG1, DSG2, DSP, DTYMK, DUT, DYNC1H1, DYNC1I2, EBNA1BP2, ECD, ECH1, ECHS1, ECM1, ECPAS, EDC4, EDEM3, EEA1, EEF1A1, EEF1B2, EEF1D, EEF1E1, EEF1G, EEF2, EEF2K, EFTUD2, EIF2AK2, EIF2B2, EIF2B5, EIF2S1, EIF2S2, EIF2S3, EIF3A, EIF3B, EIF3C, EIF3CL, EIF3D, EIF3E, EIF3F, EIF3G, EIF3H, EIF3I, EIF3K, EIF3L, EIF3M, EIF4A1, EIF4A3, EIF4B, EIF4G1, EIF4G2, EIF4G3, EIF4H, EIF5, EIF5A, EIF6, ELAC2, ELAVL1, ELMO2, ELP1, EMC1, EMC2, EMC3, EMC4, EMD, EML4, ENAH, ENO1, EPB41L3, EPHX1, EPPK1, EPRS1, ERLIN2, ERO1A, ERO1B, ERP29, ERP44, ESYT1, ETF1, ETFB, EXOC1, EXOC3, EXOC4, EXOC8, EZR, FABP5, FAF1, FAF2, FAM120B, FANCI, FARSA, FARSB, FASN, FBXO22, FDFT1, FDXR, FEN1, FERMT2, FH, FKBP10, FKBP3, FKBP4, FKBP8, FKBP9, FLG2, FLII, FLNA, FLNB, FLOT1, FLOT2, FOXRED2, FSCN1, FUBP1, FUCA2, FUS, FXR2, G3BP1, G6PD, GALK1, GANAB, GAPDH, GAPVD1, GART, GBF1, GCN1, GDI2, GEMIN4, GEMIN5, GFPT1, GGCT, GGH, GIGYF2, GK, GLA, GLMN, GLRX3, GLUD1, GMDS, GMPS, GNA11, GNAI1, GNAI2, GNAI3, GNAS, GNL1, GOLGA2, GOPC, GOT2, GPD2, GPHN, GPI, GPKOW, GPS1, GRPEL1, GSN, GSPT1, GSTM3, GSTO1, GSTP1, GTF2I, GTF3C4, GTPBP1, GUSB, H1-3, H2AX, H2AZ1, H2BC12, H2BC26, H3C1, H4C1, HACD3, HADH, HADHA, HADHB, HARS1, HAT1, HAUS1, HAUS5, HAUS6, HBS1L, HDAC1, HDAC2, HDGF, HDGFL2, HDLBP, HECTD1, HEXA, HEXB, HEXIM1, HGH1, HK1, HK2, HLA-A, HLA-C, HNRNPA1, HNRNPA2B1, HNRNPA3, HNRNPAB, HNRNPC, HNRNPD, HNRNPDL, HNRNPF, HNRNPH1, HNRNPK, HNRNPM, HNRNPR, HNRNPU, HPRT1, HRNR, HSD17B10, HSD17B12, HSD17B4, HSDL1, HSDL2, HSP90AA1, HSP90AB1, HSP90B1, HSPA14, HSPA1A, HSPA2, HSPA4, HSPA4L, HSPA5, HSPA8, HSPA9, HSPB1, HSPBP1, HSPD1, HSPE1, HSPH1, HTATSF1, HUWE1, HYOU1, IARS1, IARS2, IDE, IDH1, IDH2, IDH3A, IDH3B, IFIT5, IGF2BP1, IGF2BP3, ILF3, ILKAP, IMMT, IMPDH1, IMPDH2, INF2, IPO4, IPO5, IPO7, IPO8, IPO9, IQGAP1, IRS4, ISYNA1, ITPR3, IVD, JAK1, JMJD6, JUP, KARS1, KATNA1, KDELR1, KHSRP, KIF11, KIF2A, KIF2C, KIF4A, KIF5B, KIFBP, KLC1, KLC2, KLC4, KNTC1, KPNA2, KPNB1, KPRP, KRT1, KRT10, KRT13, KRT14, KRT16, KRT17, KRT18, KRT23, KRT31, KRT33B, KRT35, KRT36, KRT5, KRT6A, KRT6B, KRT6C, KRT73, KRT77, KRT78, KRT80, KRT83, KRT84, KRT9, KTN1, LAMB1, LAMB3, LAMC1, LANCL1, LAP3, LARP4B, LARP7, LARS1, LBR, LCP1, LDHA, LDHB, LETM1, LGALS3BP, LGALS7, LIG1, LIG3, LIMA1, LLGL1, LMAN1, LMNA, LMNB1, LMNB2, LNPEP, LONP1, LPCAT1, LRBA, LRPPRC, LRRC40, LRRC47, LRRFIP1, LSG1, LSM14A, LTA4H, LUC7L, LUC7L2, LUC7L3, LYZ, MACF1, MAD2L1, MAGED2, MAGT1, MAOA, MAP1B, MAP2K1, MAP4, MAP7, MAPK3, MAT2A, MATR3, MCCC2, MCM2, MCM3, MCM4, MCM5, MCM6, MCM7, MCMBP, MCTS1, MDH1, MDH2, MDN1, ME2, MED23, MESD, MFN2, MIA3, MLEC, MMS19, MOB2, MOGS, MRE11, MRI1, MRPL18, MRPL43, MRPL44, MRPS26, MRPS6, MSH2, MSH3, MSH6, MSN, MTA1, MTA2, MTAP, MTDH, MTHFD1, MTHFD1L, MTHFD2, MTOR, MYH10, MYH14, MYH9, MYL12B, MYL6, MYO1B, MYO1C, MYO1D, MYO5A, MYO5B, MYO6, NAA10, NAA15, NAA16, NACA, NAMPT, NAP1L1, NARS1, NASP, NCAPD2, NCAPG, NCAPH, NCDN, NCKAP1, NCLN, NDUFA10, NDUFA9, NDUFB10, NDUFS1, NDUFS2, NDUFS3, NEK9, NELFE, NEMP1, NEU1, NHLRC2, NIBAN1, NID1, NIF3L1, NME1, NNT, NOMO2, NONO, NOP56, NPEPPS, NPM1, NSF, NSFL1C, NSUN2, NSUN4, NT5C2, NUCLEOLIN, NUDC, NUDT5, NUP133, NUP155, NUP210, NUP93, NXF1, OAT, ODR4, OGA, OGFR, OLA1, ORC2, OS9, OSBPL11, OSBPL1A, OSGEP, OTUB1, OTULIN, OXCT1, P3H1, P3H3, P3H4, P4HA1, P4HA2, P4HB, PA2G4, PABPC1, PABPC4, PAFAH1B1, PAICS, PAIP1, PANK4, PARK7, PARP1, PCBP1, PCBP2, PCK2, PCMT1, PCNA, PDCD2L, PDCD4, PDCD5, PDCD6IP, PDCL, PDHA1, PDHB, PDHX, PDIA3, PDIA4, PDIA6, PDK3, PDXDC1, PEG10, PEPD, PFAS, PFDN1, PFDN2, PFKFB2, PFKFB3, PFKL, PFKM, PFKP, PFN1, PFN2, PGAM5, PGD, PGK1, PGM3, PGRMC1, PHB1, PHB2, PHF5A, PHF6, PHGDH, PI4KA, PIP4K2C, PIP5K1C, PITHD1, PITRM1, PKM, PKN2, PKP1, PLAA, PLBD2, PLD3, PLEKHA1, PLOD1, PLOD2, PLOD3, PLS3, PM20D2, PMPCA, PMPCB, PNO1, PNP, POF1B, POGLUT2, POLA1, POLD1, POLR2B, POLR2H, POLRMT, POR, POTEJ, PPA1, PPAT, PPIA, PPIB, PPIL4, PPM1B, PPM1G, PPP1CA, PPP1CC, PPP1R7, PPP2CB, PPP2R1A, PPP2R2A, PPP3CA, PPP4C, PPP4R1, PPP5C, PPP6R3, PRDX1, PRDX2, PRDX3, PRDX4, PRDX6, PRKAA1, PRKACA, PRKACB, PRKAR1A, PRKCD, PRKCSH, PRKDC, PRKRA, PRMT1, PRMT5, PRPF31, PRPF40A, PRPF6, PRPF8, PRPS1, PRPS2, PRPSAP1, PRPSAP2, PRRC2C, PSAT1, PSMA1, PSMA2, PSMA3, PSMA4, PSMA5, PSMA6, PSMA7, PSMB1, PSMB2, PSMB3, PSMB4, PSMB5, PSMB6, PSMB7, PSMC1, PSMC2, PSMC3, PSMC4, PSMC5, PSMC6, PSMD1, PSMD11, PSMD12, PSMD13, PSMD14, PSMD2, PSMD3, PSMD4, PSMD6, PSMD8, PSME2, PSME3, PSPC1, PTBP1, PTCD1, PTGES2, PTMA, PTPN1, PTPN11, PUF60, PUS1, PYGB, PYGL, QNG1, QPCTL, QSOX2, RAB10, RAB11B, RAB11FIP1, RAB13, RAB14, RAB18, RAB1A, RAB21, RAB33B, RAB35, RAB3GAP1, RAB3GAP2, RAB4A, RAB5A, RAB5B, RAB5C, RAB6A, RAB6B, RAB7A, RAB9A, RABL6, RACK1, RAD23B, RAD50, RAN, RANBP1, RANBP2, RANBP3, RANGAP1, RAP2B, RARS1, RBBP4, RBBP7, RBM10, RBM12, RBM14, RBM17, RBM39, RBM4, RBMX, RCC2, RCN1, RCN2, RDH11, RDH14, RDX, RELCH, RFC2, RFC3, RFC4, RFC5, RHEB, RHOA, RHOC, RHOG, RIOK1, RIOX1, RMDN3, RNF126, RNF213, RNF40, RNGTT, RNH1, RNMT, RNPEP, RO60, ROCK1, ROCK2, RPA1, RPL10, RPL10A, RPL11, RPL12, RPL13, RPL13A, RPL14, RPL15, RPL17, RPL18, RPL18A, RPL19, RPL21, RPL22, RPL23, RPL23A, RPL24, RPL26, RPL27A, RPL28, RPL3, RPL30, RPL31, RPL34, RPL35, RPL35A, RPL36, RPL36A, RPL36AL, RPL4, RPL5, RPL6, RPL7, RPL7A, RPL8, RPL9, RPLP0, RPN1, RPN2, RPP30, RPS11, RPS12, RPS13, RPS14, RPS15A, RPS16, RPS17, RPS18, RPS19, RPS2, RPS20, RPS21, RPS24, RPS25, RPS26, RPS27, RPS27A, RPS28, RPS3, RPS3A, RPS4X, RPS5, RPS6, RPS7, RPS8, RPS9, RPSA, RRAGA, RRAS2, RRBP1, RRM1, RRM2, RRP1, RTCB, RUVBL1, RUVBL2, S100A7, S100A8, S100A9, SAFB, SAFB2, SAMHD1, SAR1A, SAR1B, SARM1, SARS2, SART3, SATB2, SBDS, SBF1, SCAMP3, SCFD1, SCIN, SCRN1, SCYL2, SDF2, SDF2L1, SDF4, SDHA, SDHB, SEC11A, SEC22B, SEC23A, SEC23B, SEC23IP, SEC24C, SEC61A1, SEC63, SEL1L, SELENOF, SERBP1, SERPINB12, SERPINB6, SERPINH1, SET, SF3A2, SF3B1, SF3B2, SF3B3, SF3B6, SFN, SFPQ, SFXN1, SH3GL1, SH3GLB1, SH3GLB2, SHMT2, SHTN1, SIGMAR1, SIRT1, SKIC8, SKP1, SLC1A5, SLC25A1, SLC25A11, SLC25A13, SLC25A3, SLC25A4, SLC25A5, SLC25A6, SLC27A4, SLC30A7, SLC35B2, SLC39A10, SLC39A7, SLC4A1AP, SLFN11, SLK, SMARCA4, SMARCA5, SMARCC1, SMARCC2, SMC1A, SMC2, SMC3, SMC4, SMN1, SND1, SNRNP200, SNRNP40, SNRNP70, SNRPA1, SNRPB, SNRPD1, SNRPD2, SNRPD3, SNRPE, SOD1, SORD, SPIN1, SPTAN1, SPTBN1, SPTLC1, SPTLC2, SRC, SRM, SRP68, SRP72, SRP9, SRPK1, SRPRB, SRRT, SRSF1, SRSF2, SRSF3, SRSF5, SRSF6, SSB, SSR4, SSRP1, SSU72, STAT1, STAT3, STIP1, STK24, STK38, STK38L, STMN1, STOM, STOML2, STRAP, STRN, STT3A, STT3B, STUB1, STXBP2, SUB1, SUCLG2, SULT1A3, SUMF2, SUMO2, SUPT16H, SUPT5H, SURF4, SURF6, SYNCRIP, SYNGR2, TAB1, TACC3, TAGLN2, TALDO1, TARDBP, TARS1, TARS2, TBC1D15, TBCA, TBCB, TBCD, TBL2, TCERG1, TCP1, TECR, TES, TFAM, TFRC, TG, TGM1, TGM3, THBS1, THEM6, THOC6, THOP1, THRAP3, TIMM44, TIMM50, TIPRL, TJP2, TKFC, TKT, TLE3, TLN1, TMED9, TMOD3, TMPO, TMX1, TMX2, TMX3, TNPO1, TOMM40, TOMM70, TOR1A, TOR1B, TPI1, TPM3, TPM4, TRAP1, TRIM21, TRIM25, TRIM28, TRIP11, TRIP13, TRMT1, TRMT112, TRMT1L, TSFM, TSLIG3B, TSN, TSNAX, TSR1, TTC1, TTC27, TTC4, TTK, TTLL12, TUBA1B, TUBA1C, TUBB, TUBB2A, TUBB2B, TUBB4A, TUBB4B, TUBB6, TUBG1, TUBGCP2, TUFM, TWF1, TXLNA, TXLNG, TXN, TXNDC5, TYMS, TYSND1, U2AF1, UBA1, UBA2, UBA3, UBA6, UBE2M, UBE2O, UBE2Q1, UBE2R2, UBE4B, UBR4, UBXN1, UCK2, UFL1, UGDH, UGGT1, UGGT2, UHRF1, UMPS, UNC45A, UPF1, UQCRC1, UQCRC2, UQCRFS1, URGCP, USO1, USP11, USP14, USP15, USP5, USP9X, VARS1, VBP1, VCL, VCP, VDAC1, VDAC2, VDAC3, VIM, VPS16, VPS26A, VPS35, VPS51, VRK1, WARS1, WASF2, WDR1, WDR18, WDR26, WDR77, XPO1, XPO5, XPOT, XRCC5, XRCC6, YARS1, YARS2, YBX1, YES1, YPEL5, YTHDC2, YWHAB, YWHAE, YWHAG, YWHAH, YWHAQ, YWHAZ, YY1, ZC3H15, ZC3HAV1, ZMPSTE24, ZNF598, ZNF622, ZRANB2, ZW10

Column: mmc4.xlsx-11-L2284P_-_Summary-Unnamed_20
Caption: Supplemental Table S3
Genes (565): ACACA, ACBD3, ACLY, ACTB, ACTN1, ACTN4, ACTR1A, ACTR2, ACTR3, AHSG, ALB, ALDOA, ANKFY1, ANKLE2, ANXA1, ANXA11, ANXA2, ANXA3, ANXA6, AP1B1, AP1M1, AP3B1, AP3B2, APEX1, APRT, ARCN1, ARF3, ARG1, ARHGEF2, ARIH1, ARL3, ARPC1A, ARPC3, ASAH1, ASPH, ATP6V1A, ATP6V1B2, ATP6V1E1, ATXN2L, AUP1, BAG2, BCAP31, BSG, CALD1, CALM1, CALR, CALU, CAND1, CANX, CAP1, CAP2, CAPN2, CAPRIN1, CAPZA1, CAPZA2, CAPZB, CAT, CBX3, CCT2, CCT3, CCT4, CCT5, CCT6A, CCT7, CCT8, CDC42BPB, CDK1, CDK2, CDK5RAP3, CHID1, CKAP4, CKAP5, CLASP2, CLTA, CLTC, CLU, CLUH, CNOT1, COCH, COLGALT1, COPA, COPB1, COPB2, COPE, COPG1, COPG2, COPS7B, CORO1C, CPNE1, CPNE3, CROCC, CRTAP, CTSD, CTSZ, CTTN, CUL1, CUL4B, CUL5, CYB5R3, CYFIP1, DBN1, DBNL, DCAF7, DCTN1, DCTN2, DCXR, DDB1, DDOST, DDX1, DDX17, DDX19B, DDX20, DDX3X, DDX6, DENR, DERA, DHCR7, DHX9, DLGAP5, DNAJA1, DNAJB11, DNAJB12, DNAJC10, DNAJC3, DNM1L, DNM2, DPYSL2, DRG1, DSP, DYNC1H1, DYNC1I2, ECM1, EDC4, EDEM3, EEA1, EEF1A1, EEF2, EEF2K, EFTUD2, EIF2AK2, EIF2S1, EIF4B, EIF4G1, EIF4H, EMD, EML4, EPB41L3, EPPK1, ERO1B, ERP29, ERP44, ESYT1, EXOC8, EZR, FABP5, FAF2, FBXO22, FKBP10, FKBP8, FLG2, FLII, FLNA, FLNB, FLOT1, FLOT2, FOXRED2, FSCN1, FUCA2, FXR2, GANAB, GAPDH, GBF1, GDI2, GEMIN5, GGH, GIGYF2, GLA, GLMN, GNA11, GNAI1, GNAI3, GOLGA2, GOPC, GPI, GSN, GSTP1, GUSB, HAUS6, HEXA, HEXB, HLA-A, HLA-C, HNRNPA2B1, HNRNPC, HRNR, HSP90AA1, HSP90AB1, HSP90B1, HSPA14, HSPA1A, HSPA5, HSPA8, HSPB1, HSPD1, HSPH1, HUWE1, HYOU1, IDH1, IFIT5, IGF2BP1, IMPDH1, IMPDH2, IQGAP1, ITPR3, JUP, KATNA1, KDELR1, KIF11, KIF2A, KIF2C, KIF4A, KIF5B, KNTC1, KPNB1, KRT1, KRT10, KRT13, KRT14, KRT16, KRT17, KRT18, KRT23, KRT31, KRT33B, KRT35, KRT36, KRT5, KRT6A, KRT77, KRT80, KRT83, KRT84, KTN1, LAMB1, LAMB3, LAMC1, LARP4B, LARS1, LBR, LCP1, LGALS3BP, LIMA1, LLGL1, LMAN1, LNPEP, LPCAT1, LRPPRC, LRRFIP1, LSG1, LSM14A, LYZ, MACF1, MAGED2, MAGT1, MAP1B, MAP2K1, MAP4, MAP7, MAPK3, MCM2, MDN1, MESD, MIA3, MLEC, MMS19, MOGS, MSN, MTA1, MTOR, MYH10, MYH14, MYH9, MYO1B, MYO5A, MYO5B, MYO6, NAA10, NAA15, NAA16, NCLN, NEU1, NHLRC2, NOMO2, NSF, NSFL1C, OLA1, OS9, OSBPL11, OSBPL1A, P3H1, P3H3, P4HA1, P4HA2, P4HB, PA2G4, PABPC1, PABPC4, PDCD6IP, PDIA3, PDIA4, PDIA6, PFKL, PGRMC1, PHB1, PHB2, PIP4K2C, PKM, PKN2, PKP1, PLOD1, PLOD3, PLS3, PNP, POF1B, POGLUT2, POLD1, PPIA, PPIB, PPP2R1A, PRDX3, PRDX4, PRDX6, PRKCD, PRKCSH, PRPF31, PRPF40A, PSMA1, PSMA2, PSMA4, PSMA5, PSMA6, PSMB1, PSMB5, PSMB7, PSMC1, PSMC2, PSMC3, PSMC4, PSMC5, PSMC6, PSMD1, PSMD11, PSMD12, PSMD13, PSMD14, PSMD2, PSMD3, PSMD6, PTGES2, PTPN1, PTPN11, PUF60, PYGB, PYGL, QSOX2, RAB10, RAB11B, RAB13, RAB14, RAB18, RAB1A, RAB21, RAB33B, RAB35, RAB3GAP1, RAB4A, RAB5A, RAB5B, RAB5C, RAB6A, RAB7A, RAB9A, RAN, RANBP1, RANBP2, RANBP3, RANGAP1, RAP2B, RBM39, RBM4, RCN1, RCN2, RDH14, RDX, RFC4, RHEB, RHOG, ROCK1, RPL10, RPL10A, RPL11, RPL12, RPL13, RPL13A, RPL14, RPL15, RPL17, RPL18, RPL18A, RPL19, RPL21, RPL22, RPL23, RPL23A, RPL24, RPL26, RPL27A, RPL28, RPL3, RPL30, RPL31, RPL34, RPL35, RPL35A, RPL36, RPL36A, RPL36AL, RPL4, RPL5, RPL6, RPL7, RPL7A, RPL8, RPL9, RPLP0, RPN1, RPN2, RPS11, RPS13, RPS18, RPS19, RPS21, RPS25, RPS26, RPS27, RPS27A, RPS28, RPS3, RPS3A, RPS4X, RPS5, RPS7, RPS9, RRAGA, RRBP1, S100A7, S100A8, S100A9, SAR1A, SAR1B, SARM1, SART3, SCFD1, SDF2, SDF2L1, SDF4, SEC11A, SEC22B, SEC23A, SEC23IP, SEC24C, SEC61A1, SEL1L, SERPINB12, SERPINH1, SFN, SH3GLB1, SHMT2, SKP1, SLC35B2, SLFN11, SMN1, SPTAN1, SPTBN1, SPTLC1, SRC, SRP68, SRP72, SRP9, SRPRB, STK38L, STOM, STOML2, STT3A, STT3B, STXBP2, SUMF2, SURF4, SURF6, TACC3, TARS1, TARS2, TBCA, TBCB, TBCD, TBL2, TCP1, TECR, TFAM, TFRC, TGM1, THBS1, TMED9, TMOD3, TMX1, TOR1A, TOR1B, TPM3, TPM4, TRAP1, TRIM21, TRIP11, TTK, TUBA1B, TUBA1C, TUBB, TUBB2A, TUBB2B, TUBB4A, TUBB4B, TUBB6, TUBG1, TUBGCP2, TWF1, TXNDC5, U2AF1, UBA1, UGGT1, UGGT2, USO1, USP5, VBP1, VCL, VCP, VIM, VPS16, VPS26A, VPS35, VPS51, VRK1, WASF2, WDR1, WDR18, XRCC5, XRCC6, YBX1, YWHAB, YWHAE, YWHAG, YWHAH, YWHAQ, YWHAZ, ZC3H15, ZMPSTE24, ZNF622
